Source: Rummagene, which extracts columns of genes from supplementary tables. Genes are given as human symbols even where the study used another organism, and not in the table's order.

Genes (6): ASGR2 ATP6V1B2 GEM LAMP1 RAB20 RAB42
Column: main.nxml--Gene_in_proximity_to_SNP
Caption: × 10-4 in proximity to the genes: ASGR2, LAMP1, RAB20, RAB42, GEM, and ATP6V1B2 (**Table 1**)  SNPs associated with candidemia susceptibility (p < 0.0006) in a window of 1 MB (500 kb around each gene)ASGR2LAMP1RAB20RAB42GEMATP6V1B2

Genes (15): COL4A1 CUL4A DVL2 F10 F7 GRTP1 ING1 KCTD11 LAMP1 MCF2L PCID2 PROZ RAB20 SLC18A1 SLC9D1
Column: mmc2.xlsx-Foglio1-Unnamed_1
Caption: Supplementary data 2

Genes (13): ACTB HK1 HK2 TLR1 TLR10 TLR2 TLR3 TLR4 TLR5 TLR6 TLR7 TLR8 TLR9
Column: mmc3.docx-0-Gene
Caption: Supplementary data 3

Paper: PMC7817431
